Paper: PMC3096985
Source: Rummagene, which extracts columns of genes from supplementary tables. Genes are given as human symbols even where the study used another organism, and not in the table's order.

Column: 1471-2164-12-208-S5.XLS-seq-qPCR-A_Challenge_effect
Caption: use. The couples of primers used in qPCR experiments are listed in Additional file **5**  Additional file 5Oligonucleotide sequences for quantitative PCR. The sequences of the couples of primers to confirm the Challenge effect are listed in the table A and the ones for the Line effect in the table B  Click here for file
Genes (22): IL1R2, GZMH, PSMD4, SLC40A1, TP53, RARA, TLR2, ST3GAL4, PLPP5, MAPRE1, CCL5, S100A2, CPB2, CCR3, GTPBP4, TMEM87B, CXCL10, CAPN3, EIF4EBP1, ITGB6, SAA2, MX2

Column: 1471-2164-12-208-S3.XLS-p_0_015-Unnamed_2
Caption: differentially expressed genes within Se or Sa challenges. Accordingly, a total of 152 probes (1**3**)  Additional file 3List of the differentially expressed genes between the resistant and susceptible lines. Analysis was performed with GeneSpring® (n = 380 probes, n = 335 genes). The fold change and the p-values of the three analyses are present. ANOVA stands for analysis with all data (corrected p-value with a FDR of 5% and absolute FC > 1.5); Sa, for analysis with only S. aureus data, and Se for analysis with only S. epidermidis data (p-value ≤ 0.01 and FC > 1.5)  Click here for file
Genes (298): TSR1, DNM1L, PLEKHG3, RAB11FIP5, SMPD1, ATG7, NVL, RBM38, SAE1, GRN, SMAD1, PRLR, ACAD11, HSPA1A, MAST3, SOCS2, ELOVL6, RANBP6, COLGALT1, WBP2, UBALD2, XPNPEP1, STAB1, FES, PABIR1, MANSC1, TTLL12, LRBA, ABCG2, NCALD, ACSL3, ITGA2, GGTA1, SGF29, S100A2, FUCA1, TCTA, RTL8C, SLC25A38, MGST2, ATP2B4, PPDPF, CIB1, HMGB1, EBAG9, RPS24, DEF8, ITGA5, CNKSR3, CD69, HMGCS1, BORCS6, ACSS1, INSIG1, MTMR4, WDR7, BCAP29, HNRNPA1, LAMA3, IL32, FLI1, FOXRED1, STOM, SAA2, PLPP3, CDV3, CTNNAL1, SLC46A3, ASIP, GLIPR2, CYP51A1, RBP1, DNTTIP2, CTSD, PREP, CDC42EP3, HSPH1, DHX36, OSMR, SEC31A, HDAC5, NFAT5, PLEKHB2, STT3A, HECA, KLC4, ZDHHC23, PLOD1, CEBPZ, NOSIP, BCAR3, KDM4B, USP10, YWHAQ, ACSL4, PI4K2B, YEATS4, RRAD, PDLIM2, KDELR3, SNTB2, TMEM39A, CEBPA, EPCAM, GABARAPL1, KAT8, LGALS9, TENT5B, FZR1, VAMP5, TNNI2, LAS1L, AKT1, DDX21, PSMD4, ARL2BP, SGSH, CYP2J2, PNPLA8, G6PD, MAPRE1, CD2AP, XPOT, HSPA5, SULT1A1, TFAP2C, REXO2, KDELR1, CAPN3, PTTG1IP, CYP4F2, SH3YL1, GPATCH4, FUBP1, MTARC2, AHR, SERINC3, RFNG, HERC4, SELPLG, PPIG, UIMC1, CTSA, CTSB, MAPK8, AHCYL1, CHCHD6, POLR2D, IRX2, GARS1, PERP, LIMD2, EZH2, GOLPH3L, KANK1, CITED2, ZMYND11, MAP3K3, TLR2, IMP4, SCYL1, CIT, CD36, DDX28, CYTIP, ARHGAP21, HSPB8, HYAL2, TIMP3, GNAI2, PLPP5, CSF1R, KRR1, RGS18, NUMA1, ZPR1, AMIGO3, RGS3, AZI2, BTAF1, DPYD, JMJD6, RABL2B, PSAT1, FYN, AGPS, CALCA, TP53, KIAA2013, EIF4EBP1, KEAP1, NOLC1, PCID2, PPFIBP1, FGF2, TIMM10B, ATXN3, UQCRQ, PUS3, PRPSAP1, EIF2S1, LSM10, ICA1, DPY19L1, SLC23A2, ACSL5, CSF3, FTL, SLC44A2, ECHDC1, TSPAN13, SELP, ELF5, CPSF3, HINT1, ARHGAP27, PI4K2A, TAX1BP3, TMEM87B, ALCAM, CREBZF, CYBB, ITGB6, SLK, HBS1L, YPEL3, GPX3, AMELX, RNMT, NRIP1, PURB, TJP3, ACTN4, SLC40A1, CCND3, XRN2, ATXN10, ST3GAL4, TUBA1A, CLEC2D, BHLHE40, SLX1B, DMBT1, CD300A, PNPLA7, HCCS, TRANK1, TIMM8A, STRAP, CUL1, OSTC, BBS4, RERE, CYCS, UBAC2, RARA, ITPR1, SSR1, GEMIN4, DNAJC19, CD68, CHAC2, HOOK1, PPIL3, TCIRG1, CRYL1, BCKDK, RNF220, TMT1A, METTL5, HHEX, GTPBP4, PIGR, DNAJC11, TMEM140, NCBP2, CD59, CHD6, TMEM87A, DCP2, ZNF581, CNNM2, TBC1D17, SMC5, HSPA6, CCDC125, AAMP, U2AF1L4, MUC12, EIF6, GCHFR, SNRNP40, CPB2, KLF9, GEMIN7, STAU2, SRSF3, ARMC1

Column: 1471-2164-12-208-S3.XLS-p_0_015-Unnamed_3
Genes (311): PPFIBP1, CLEC2D, RGS3, NFAT5, CHD6, NRIP1, CIB1, FTL, AMELX, HINT1, COLGALT1, CREBZF, PCID2, CD300A, RNASE4, ST3GAL4, CCL5, CNNM2, SERINC3, DDX21, ACSL5, CYTIP, KIAA2013, KEAP1, CNKSR3, HSPA1A, GABARAPL1, NUMA1, SSR1, SLC44A2, GRN, TIMM8A, CPSF3, STOM, BORCS6, POLG2, SOCS2, METTL5, DHX36, TCIRG1, YWHAQ, DCP2, RABL2B, TFAP2C, AZI2, FZR1, MTMR4, UBAC2, HSPA5, RERE, PLEKHG3, POLR2D, STRAP, UIMC1, MTARC2, PPIL3, CYP51A1, TUBA1A, IRX2, LSM10, PLEKHB2, PREP, CSF1R, TMEM87A, PNPLA7, HOXD13, SELENOI, ITPR1, ZDHHC23, TAX1BP3, AHCYL1, FUCA1, PLPP3, TMEM140, SELP, TNNI2, SMAD1, GEMIN7, MANSC1, RANBP6, GPATCH4, GOLPH3L, CD2AP, RTL8C, SLX1A, FES, NCBP2, CDV3, CHCHD6, TP53, YEATS4, STAB1, HHEX, OSMR, HSPH1, CYCS, LAMA3, CDC42EP3, BHLHE40, PABIR1, G6PD, DNAJC19, ECHDC1, HCCS, DPYD, HSPA6, SNRNP40, EPCAM, CTNNAL1, TMEM87B, TRANK1, CRYL1, CD68, GEMIN4, KRR1, CTSB, SGF29, ATXN10, HDAC5, VAMP5, SLC40A1, ELF5, SCYL1, SMPD1, PNPLA8, PUS3, HYAL2, RFNG, EIF6, HP, RPS24, AKT1, CD59, EZH2, ZPR1, GLIPR2, ATXN3, TMT1A, CEBPA, TTLL12, ZMYND11, RBM38, HERC4, LAS1L, PTTG1IP, HBS1L, PRLR, PLPP5, TIMP3, BTAF1, SLK, WDR7, GTPBP4, SGSH, TBC1D17, HMGB1, PERP, ACAD11, PIGR, MAST3, RGS18, NOSIP, SLC25A38, LRBA, UQCRQ, BCAR3, AMIGO3, CSF3, ARL2BP, DDX28, INSIG1, FYN, TXNIP, EIF4EBP1, CYP4F2, ITGA5, SLC2A1, CCDC125, STT3A, WBP2, KDM4B, MAPRE1, USP10, KLF9, EIF2S1, ATP2B4, RAET1E, CAPN3, CFB, LIMD2, ACSL3, ICA1, BCKDK, SMC5, NVL, SLC46A3, PLOD1, RNF220, YPEL3, GNAI2, HSPB8, AAMP, TIMM10B, GRM4, CYBB, GCHFR, RNMT, XRN2, KDELR3, ARMC1, SAE1, EBAG9, KDELR1, CEBPZ, S100A2, ELOVL6, KANK1, NCALD, DNM1L, SRSF3, FLI1, CTSD, PSAT1, CD36, MGST2, PI4K2A, RARA, CALCA, ITGB6, MAP3K3, SEC31A, CHAC2, ARHGAP27, H4C9, PRPSAP1, HNRNPA1, UQCR11, RAB11FIP5, FOXRED1, BCAP29, CUL1, FGF2, ASIP, AHR, JMJD6, STAU2, DNAJC11, CYP2J2, ARHGAP21, TMEM39A, ZNF581, SLC23A2, HOOK1, CPB2, PPDPF, KAT8, MAPK8, DNTTIP2, TCTA, ACTN4, ACSS1, CCND3, ABCG2, RBP1, KLC4, TSPAN13, UBALD2, CIT, CITED2, ATG7, MUC12, TUG1, XPOT, DMBT1, HECA, TSR1, RRAD, PI4K2B, XPNPEP1, SELPLG, PPIG, SULT1A1, TJP3, TENT5B, SH3YL1, BBS4, HMGCS1, U2AF1L4, GPX3, LGALS9, PSMD4, ACSL4, DPY19L1, DEF8, NOLC1, CTSA, SNTB2, ALCAM, ITGA2, PURB, PDLIM2, OSTC, AGPS, SAA2, FUBP1, REXO2, GGTA1, TLR2, CD69, IL32, IMP4

Column: 1471-2164-12-208-S1.XLS-Neutro_Inf_BH5FC5_261probes-Ensembl_Gene_ID
Caption: expressed according to the challenge effect (FDR of 5% and absolute fold-change (aFC) > **1**  Additional file 1List of the differentially-expressed genes between S. aureus and S. epidermidis challenges. Analysis was performed with GeneSpring®. The enumerator of the FC represents the Sa samples and the denominator the Se samples. Genes were considered as differentially expressed if the FDR q-value < 0.05 and the absolute FC > 5 (n = 261 probes, n = 210 genes)  Click here for file
Genes (178): MEGF9, CCR3, BCL2L11, NAB1, SFT2D2, CD247, CD2, HARBI1, IL6ST, EVL, ARIH2, SLC2A5, COPZ1, BTG3, TMEM260, NARF, CD96, FKBP5, REXO1, MUC12, GATA3, ZFR, USP15, SEC24A, CAT, CD5L, CCDC6, SENP1, KRT15, ZDHHC23, BIN1, TLE5, UVRAG, NRIP1, TMF1, GIMAP2, PRKACB, RAB3IP, MS4A1, HNRNPH2, PCDHA6, RTP4, BNIP3, FEM1C, CD74, GIMAP7, LAMTOR5, AIFM1, ZNF507, DIDO1, HSD11B1, RRAGC, ZAP70, HMGN3, SATB1, FASN, BCL11B, RNASE10, DNAAF5, ABLIM1, ANKRD12, RC3H2, RIT1, TMT1A, ALCAM, PPP3CC, WSB1, SENP7, HSPA6, DDX3X, SIRT1, RHOH, CD3G, OLFM4, CHERP, TMEM109, MIER1, SGK3, SAMHD1, CXCR6, RRAGD, IFI16, IDH2, CISH, LPL, CD52, PUM2, PPP1R3B, ZNF292, ENPP2, IL1R2, ANKHD1, ERO1A, NAT10, CD5, TRIB2, HNRNPD, NPM2, BATF3, MX2, FNIP1, CD3D, TEX2, ZNF207, CRIP1, CD3E, DYSF, CDCA7, ITK, ITPRID2, CXCL13, CA2, PLAC8, LIMS2, NAGLU, RPS6KB1, SH2D1A, KCNA2, PPM1M, GZMB, CR2, FXR1, PRDX2, STMN1, GLS, ARL8B, BLOC1S4, APOE, RGS1, ATG12, CTLA4, ANKRD11, XCL1, TOM1, MT1E, FXYD6, SAV1, RAB9A, PCLAF, SBNO1, SH3PXD2B, HEATR6, HSPH1, CDK6, TRAF5, ANKH, C1QC, GZMH, NSMCE2, CPNE2, KDM3A, SLC25A36, PRNP, RGCC, INSL3, FMO2, KIF5B, JCHAIN, CHORDC1, PTGES3, EEIG2, IRAK4, CPB2, SETD7, ING1, WDFY1, TUBB2B, PDRG1, SMAD4, SNN, OVGP1, GYPC, UBD, ERG, RASGRP1, BATF, IL1R1, ETS1

Column: 1471-2164-12-208-S1.XLS-Neutro_Inf_BH5FC5_261probes-Genes
Genes (185): EVL, XCL1, HNRNPH2, BATF, ERO1A, NPM2, C1QC, SLC25A36, ZDHHC23, CHERP, ALCAM, CCR3, SH2D1A, TMEM260, FXR1, TUBB, CD2, SATB1, ING1, PRDX2, IFI16, UBD, FKBP5, RTP4, WSB1, RGCC, AIFM1, TMF1, IL6ST, MX2, LIMS2, CISH, IGL, CPB2, PPM1M, USP15, CPNE2, PCLAF, CD52, SLC2A5, HSD11B1, NSMCE2, SAMHD1, KCNA2, CD74, SGK3, CDK6, RAB9A, INSL3, ETS1, NAB1, ITK, LPL, RNASE10, ABLIM1, DDX3X, ITPRID2, CDCA7, TOM1, ZAP70, RAB3IP, WDFY1, RRAGC, BCL11B, HARBI1, NAT10, BLOC1S4, MEGF9, UVRAG, TRA, CR2, ANKH, ANKRD11, DNAAF5, FNIP1, REXO1, BTG3, EEIG2, GATA3, PRKACB, PPP1R3B, TRD, SIRT1, STMN1, CHORDC1, PPP3CC, GIMAP7, DYSF, RASGRP1, RPS6KB1, RGS1, PPIP5K1, IL1R1, ANKRD12, PRNP, CD3D, MT1E, CD5, TRIB2, CAT, SNN, TMT1A, FXYD6, GIMAP2, GZMH, TRAF5, CD5L, CD3G, TMEM109, CTLA4, ARIH2, NCOR2, BATF3, CXCL13, RC3H2, CD96, ATG12, ZNF507, MS4A1, ANKHD1, SBNO1, IDH2, SENP7, BCL2L11, SEC24A, ZNF207, GZMB, RIT1, DIDO1, ENPP2, OLFM4, ARL8B, SENP1, PDRG1, CRIP1, RHOH, RRAGD, APOE, ZNF292, CCDC6, HSPH1, CD247, ERG, NARF, COPZ1, BNIP3, BIN1, LAMTOR5, U2SURP, TLE5, FMO2, PUM2, TUBB2B, KDM3A, SH3PXD2B, IL1R2, CXCR6, HNRNPD, RSKR, SFT2D2, SMAD4, PLAC8, OVGP1, JCHAIN, CD3E, HSPA6, ZFR, IRAK4, GLS, HMGN3, FEM1C, KIF5B, TEX2, NRIP1, MIER1, FASN, MUC12, SETD7, SAV1, KRT15, CA2, NAGLU, HEATR6, GYPC, PTGES3

Column: 1471-2164-12-208.nxml--Gene
Caption: belonged to the main list (cryl1, eif4ebp1, gtpbp4, mapre1, ppapdc1b, rarα, slc40a1, tmem87b and tp5**3**)  RT-qPCR of the differentially expressed genes between resistant and susceptible linesCRYL1TP53RARαSLC40A1GTPBP4TMEM87BPPAPDC1BEIF4EBP1MAPRE1SAA2ITGB6S100A2CCL5TLR2CAPN3PSMD4ST3GAL4
Genes (6): CCR3, CPB2, CXCL10, MX2, IL1R2, GZMH

Column: 1471-2164-12-208.nxml--Genes
Genes (16): MAPRE1, ST3GAL4, TLR2, GTPBP4, ITGB6, PLPP5, CRYL1, S100A2, SLC40A1, CCL5, TMEM87B, TP53, PSMD4, SAA2, EIF4EBP1, CAPN3
